Gene lists read by software from the paper's tables and supplementary files (Rummagene). Names were converted to human gene symbols, whatever the organism studied; row order is not kept.

Genes (10): HOXB8 CHMP2A IL33R TNC IL1RAP HOXB6 SNRPD3 EMC7 FOXA2 PHOX2B
Column: vdac117_suppl_supplementary_methods.docx-1-Gene
Caption: a list of antibodies is in **Supplementary methods**  Click here for additional data file

Paper: PMC9389428
